Source: Rummagene, which extracts columns of genes from supplementary tables. Genes are given as human symbols even where the study used another organism, and not in the table's order.

Genes (8): APOE, CD46, C3, TIMP3, ABCA1, ARMS2, HTRA1, CFH
Column: biomedicines-12-01479.nxml-Table_1-Genes

Paper: PMC11274963
